Source: Rummagene, which extracts columns of genes from supplementary tables. Genes are given as human symbols even where the study used another organism, and not in the table's order.

Genes (1638): AADAT, AASS, ABCB7, ABCC10, ABCD4, ABHD12, ABHD14A, ABHD16A, ABHD3, ABI3, ABL2, ABLIM3, ACADL, ACOT4, ACOT9, ACP2, ACP5, ACP6, ACSL1, ACSL3, ACSS3, ACTG2, ACTMAP, ACTN2, ACTR10, ACTR3B, ADA2, ADAM28, ADAM33, ADAMDEC1, ADAP2, ADARB1, ADD2, ADGRE2, ADH5, ADIPOR1, ADM5, ADORA2B, ADORA3, ADPGK, AEBP2, AGTR1, AGTRAP, AHCTF1, AHCY, AHI1, AK9, AKAP3, AKAP6, AKR1A1, AKR1B1, AKT3, AKTIP, ALDH1A3, ALDH2, ALKBH1, ALOX15B, ALOX5AP, AMN, AMPD3, AMPH, ANAPC16, ANAPC5, ANGPTL1, ANKDD1A, ANKHD1, ANKMY2, ANKRD13A, ANKRD6, ANO6, ANPEP, ANTXR2, ANXA2R, AP1B1, AP1G2, AP2A2, AP2S1, AP5S1, APCDD1, APEX2, APH1B, APMAP, APOBEC3C, APOBEC3G, APOC1, APOE, APOL1, APOL6, AQP9, AQR, ARB2A, ARCN1, AREG, ARHGAP15, ARHGAP30, ARHGAP31, ARHGAP45, ARHGAP9, ARHGEF28, ARID3A, ARL4C, ARL6IP5, ARL9, ARMC10, ARMCX4, ARMCX6, ARPC1B, ARPC2, ARPC3, ARPC5L, ARPP19, ARRB2, ARRDC1, ARSI, AS3MT, ASAH1, ASAP1, ASAP2, ASB1, ASNS, ATAD1, ATG101, ATL1, ATL2, ATOX1, ATP11A, ATP1A1, ATP1A2, ATP1B1, ATP6AP1, ATP6V0B, ATP6V0C, ATP6V0D1, ATP6V0E1, ATP6V1B2, ATP6V1F, ATP6V1G1, ATRN, ATRNL1, ATXN10, AVPI1, B3GLCT, B3GNT2, B4GALT3, BAG2, BAK1, BAMBI, BARD1, BATF3, BCAP31, BCAS2, BCAT1, BCL2, BCL2A1, BEX2, BEX3, BHMT2, BID, BIN1, BIN2, BIRC5, BLM, BLOC1S3, BMP6, BMPR1A, BORA, BRAF, BRD7, BRI3, BST2, BTBD10, BTBD7, BTC, BTK, BTN2A1, BUD23, BYSL, C14orf119, C14orf132, C16orf54, C1QA, C1QB, C1QC, C1RL, C1orf162, C1orf216, C1orf226, C22orf15, C2CD4B, C2orf68, C2orf92, C3AR1, C3orf70, C5AR1, C5AR2, C6orf136, C6orf141, C8orf33, C8orf34, C9orf78, CAB39L, CACNA2D2, CACNG5, CADM1, CALD1, CAMK2N1, CAMLG, CAPG, CAPN2, CAPN6, CAPZA1, CARD16, CARD6, CARMIL1, CARTPT, CASK, CASP10, CASP4, CBL, CBX1, CC2D1B, CCDC80, CCL16, CCL18, CCL2, CCL26, CCL4, CCL5, CCL8, CCNB1IP1, CCNB2, CCNI, CCR1, CCR5, CCR7, CCRL2, CCT6A, CCZ1B, CD14, CD163, CD163L1, CD2, CD247, CD276, CD28, CD300A, CD300C, CD300LF, CD37, CD4, CD40, CD48, CD52, CD53, CD59, CD63, CD68, CD72, CD80, CD83, CD84, CD86, CD8A, CDC14B, CDC25B, CDC42, CDC42SE1, CDCP1, CDIN1, CDK16, CEBPA, CEBPD, CELF2, CEMIP2, CEP20, CEP63, CFB, CFHR3, CFL2, CGREF1, CHI3L1, CHI3L2, CHKA, CHMP4C, CHRAC1, CHST11, CHST7, CIAO2A, CIB1, CIDEB, CIDEC, CIITA, CIRBP, CKB, CKS2, CLCC1, CLDN12, CLEC10A, CLEC11A, CLEC5A, CLIC1, CLIC6, CLN8, CMIP, CMTM7, CNBP, CNOT9, CNPY3, CNTN3, CNTN4, COBLL1, COCH, COL4A3, COLGALT1, COMMD9, COPS4, COQ10A, COQ2, COQ7, CORO1A, CORO2A, CORO6, COX20, COXFA4L3, CPM, CPNE2, CPVL, CREB3L2, CREBL2, CREG1, CRELD1, CROT, CRYBG1, CRYL1, CSDE1, CSF1R, CSF2RA, CSF2RB, CSK, CSRP2, CSRP3, CST6, CST7, CSTA, CSTB, CTNNA1, CTNNAL1, CTSA, CTSB, CTSC, CTSD, CTSH, CTSK, CTSL, CTSS, CTSV, CTSZ, CUL1, CXCL16, CXCL8, CXCR4, CYB561D2, CYB5R2, CYB5R4, CYBA, CYBB, CYLD, CYP27A1, CYP4B1, CYP4F11, CYRIA, CYTIP, DAD1, DAPK1, DARS2, DBI, DBT, DCAF10, DCAF4, DCLK2, DCUN1D1, DCUN1D4, DDHD2, DDI2, DDIT4, DDIT4L, DDX1, DDX39A, DDX6, DENND2D, DENND4B, DERL2, DESI1, DHRS3, DHX32, DLD, DLG1, DLG5, DLL1, DMAP1, DMXL2, DNAJA3, DNAJC10, DNAJC16, DNAJC5B, DNASE1L3, DNER, DNM1L, DOCK7, DOCK8, DOLK, DOP1B, DORIP1, DPAGT1, DPEP2, DPP4, DRAM1, DRAM2, DSTN, DTX4, DUSP10, DUSP23, DYNC1LI2, DYNLT3, EBNA1BP2, ECHDC2, ECHDC3, ECM1, EDEM2, EDN1, EFHB, EFHD2, EID1, EIF2A, EIF2S1, EIF3E, EIF3L, EIF4EBP1, EIF4ENIF1, ELANE, ELF4, ELOVL1, ELOVL5, ELP3, ELP4, EMB, EMC6, EMILIN2, EMP3, ENG, ENOX2, EOGT, EPB41L2, EPC2, EPHX2, EPM2A, EPSTI1, ERF, ERO1A, ERP29, ERP44, ERVW-1, ESD, ESPL1, ETAA1, ETHE1, EVI2A, EVI2B, EVL, EXTL2, F11R, F13A1, F8, FABP5, FAM120C, FAM133A, FAM167B, FAM177A1, FAM199X, FAM20A, FAM20B, FAM217B, FAM222B, FAM241B, FAM78A, FAM89A, FAM8A1, FAN1, FAT3, FBP1, FBXL2, FBXO21, FBXO30, FBXW11, FCER1G, FCGR2B, FCGR2C, FCGR3B, FCGRT, FCMR, FDFT1, FERMT2, FERMT3, FES, FGD2, FGF11, FGF2, FGFR1OP2, FGL2, FGR, FHL5, FILIP1, FITM2, FLNB, FMNL2, FOXK1, FPR3, FRG1, FRK, FRMD6, FSCN1, FTH1, FTL, FTSJ3, FUCA1, FUCA2, FXYD6, FYB1, FYRD1, G0S2, GAA, GAB3, GABARAP, GAD1, GALC, GALM, GALNS, GALNT17, GALNT6, GAPT, GAREM1, GAS2L3, GATB, GBGT1, GBP4, GBP5, GCNT1, GEMIN7, GEMIN8, GET3, GGCX, GGTLC1, GINM1, GINS3, GJA1, GK, GK3, GLA, GLB1, GLRX, GLUL, GMFG, GMIP, GMPPB, GNA12, GNA15, GNG12, GNG5, GNL2, GNPTG, GOLGB1, GPD1L, GPI, GPLD1, GPR108, GPR137B, GPR146, GPR160, GPR171, GPR183, GPR34, GPR65, GPR84, GPSM3, GPX1, GRB2, GRINA, GRK5, GRN, GSAP, GSDME, GSPT1, GSTK1, GSTO2, GTF2H4, GUSB, GZMA, GZMK, H2AC6, H2AJ, H2AX, H2BC12, HAPSTR1, HCAR3, HCK, HCLS1, HCST, HDAC3, HDDC3, HELZ, HEMK2, HEXB, HEY2, HIBCH, HK2, HK3, HLA-A, HLA-B, HLA-C, HLA-DMA, HLA-DMB, HLA-DPA1, HLA-DPB1, HLA-DRA, HLA-E, HLA-F, HLA-G, HLF, HLTF, HLX, HMGA1, HMOX1, HNRNPA0, HNRNPA1, HNRNPDL, HNRNPK, HOGA1, HOMER3, HPCAL1, HPGDS, HPSE, HS3ST2, HSD3B7, HTRA4, HVCN1, HYAL2, IARS1, ICAM1, ICAM2, ICE1, IDH1, IDH3A, IER3, IFI27, IFI30, IFI35, IFNAR2, IFNGR1, IFNGR2, IFT54, IFT81, IGFBP4, IGIP, IGSF21, IGSF6, IL10RA, IL10RB, IL12RB1, IL15RA, IL17B, IL1RN, IL2RB, IL2RG, IL4I1, IL4R, ILKAP, IMPDH1, INO80, INTS12, INTS9, IPO5, IPO7, IQGAP2, IRAG2, IRF2BP2, IRF7, IRF8, IRGQ, IRS1, ISCA2, ISG15, IST1, ITGA2, ITGA4, ITGAL, ITGB1, ITGB2, ITGB5, ITLN1, ITPR1, ITPRIPL2, JADE1, JAK2, JAML, JARID2, JAZF1, JOSD1, JPT1, JPT2, JTB, JUN, JUNB, KANSL1L, KATNA1, KATNB1, KBTBD8, KCNAB1, KCNAB2, KCNN4, KCNQ1, KCTD5, KCTD9, KHDRBS3, KIAA0232, KIF17, KIF20A, KIF3B, KIF5B, KIFBP, KIZ, KLHDC2, KLHL12, KLHL18, KLHL42, KLRB1, KLRG1, KMO, KNSTRN, KPNA1, KRABD1, KRR1, KRT14, KRT18, KRTCAP2, KYNU, L3HYPDH, L3MBTL1, LAGE3, LAIR1, LAIR2, LAPTM5, LARP7, LARS1, LAS1L, LASP1, LCAT, LCK, LCLAT1, LCP1, LCP2, LDAF1, LDHB, LGALS9, LGALSL, LGMN, LGR6, LHFPL2, LIG3, LILRA2, LILRB1, LILRB2, LILRB5, LIMCH1, LIN52, LIPA, LMAN2L, LMLN, LMNB1, LONRF2, LPAR1, LPAR5, LPCAT1, LPCAT4, LPXN, LRP2BP, LRRC17, LRRC25, LRRC47, LRRC8D, LRRFIP2, LSM14A, LSP1, LST1, LTBP1, LUC7L2, LY6E, LY86, LY96, LYN, LYPLA2, LYRM1, LYZ, MAD1L1, MAFB, MAGEF1, MAGEH1, MAN2B1, MANBA, MAP3K14, MAP6, MAP7D3, MAPK13, MAPKBP1, MARCKS, MARCKSL1, MARCO, MARK1, MBOAT1, MCM5, MCOLN1, MDK, ME2, MECP2, MED21, MED25, MEGF6, MEIS1, MEN1, MERTK, METAP1, METTL3, METTL9, MFGE8, MFSD1, MFSD12, MGAT1, MGST2, MIB1, MICA, MIMS2, MLKL, MLPH, MMADHC, MMP1, MMP12, MMP7, MMP9, MNDA, MOAP1, MOB3A, MOB4, MORC2, MORC4, MORF4L2, MOV10, MPEG1, MPI, MPV17, MRAP2, MRC1, MRFAP1, MRGBP, MRPL1, MRPL10, MRPL46, MRPS31, MRPS6, MRPS9, MS4A14, MS4A4A, MS4A6A, MS4A7, MSL1, MSRA, MTARC2, MTERF2, MTFR1, MTFR2, MTMR2, MTURN, MTX1, MVP, MX1, MX2, MYBL1, MYCBP2, MYD88, MYDGF, MYL6, MYLIP, MYO1B, MYO1F, MYO5A, MYO7A, NAA30, NAALADL1, NAE1, NAGK, NAGPA, NAMPT, NANS, NAP1L2, NARS1, NBEAL1, NCEH1, NCF2, NCF4, NCKAP1L, NCOR2, NCSTN, NDEL1, NDFIP1, NDUFA6, NDUFAF1, NECAP2, NECTIN2, NEFL, NEGR1, NEIL2, NEO1, NEU1, NEXN, NFIL3, NFKB1, NFKBIA, NFKBIE, NFYB, NGRN, NIBAN1, NICOL1, NINJ2, NIPSNAP3B, NKG7, NLRC4, NLRP3, NMB, NME7, NOA1, NOD1, NOD2, NOP10, NOP16, NOTCH4, NOX4, NPC1, NPC2, NPL, NPM1, NPM3, NPR3, NR1H3, NRAP, NRBP2, NRROS, NSMCE4A, NSRP1, NTAN1, NUDT11, NUDT16L1, NUDT4, NUP62, NUPR1, NXF3, NXPH4, OAS1, OAS2, OAT, OAZ1, OAZ2, OCA2, OCRL, ODC1, OFD1, OGFR, OGFRL1, OGT, OLFML2B, OLR1, OPN3, OR1A1, ORAI1, ORMDL2, OSBPL2, OSBPL3, OSCAR, OSR1, OXCT1, P2RX4, P2RX7, PABIR1, PABPC4, PAF1, PAFAH1B1, PAFAH1B3, PAG1, PAM, PAPSS2, PAQR4, PARM1, PARN, PARP1, PARP12, PARP14, PARP2, PARP4, PARP8, PARVA, PARVB, PARVG, PATL1, PCBD2, PCDH12, PCDH20, PCDHA9, PCDHB5, PCDHGA4, PCGF5, PCID2, PCM1, PCNP, PCTP, PCYOX1, PCYT1A, PDE4B, PDE9A, PDGFB, PDGFC, PDHB, PDLIM3, PDLIM5, PDLIM7, PDZD2, PDZRN4, PEG3, PELI3, PEPD, PER2, PF4V1, PGAP2, PGAP4, PGBD1, PGR, PHC1, PHF5A, PHGDH, PHYKPL, PI4K2A, PIAS1, PIAS3, PIK3CD, PIK3CG, PIK3R6, PILRA, PIM3, PIP5K1B, PITPNB, PJA2, PKD2, PLA2G15, PLA2G7, PLAAT3, PLAC8, PLAU, PLAUR, PLBD1, PLBD2, PLCB2, PLCB4, PLCL1, PLD3, PLD5, PLEK, PLEKHA2, PLEKHB2, PLEKHM1, PLEKHO2, PLIN2, PLOD3, PLPP3, PLRG1, PLS3, PLTP, PLXDC2, PM20D2, PMAIP1, PMEPA1, PMF1, PNKP, PNMA8A, PNRC2, POFUT4, POGLUT3, POLR3E, POMK, POSTN, PPARG, PPFIBP2, PPIA, PPIB, PPIF, PPM1K, PPM1M, PPP1CA, PPP1CB, PPP1R2, PPP1R26, PPP2R3A, PPP4C, PPT1, PRAG1, PRDM1, PRDM4, PRDX4, PRDX5, PREB, PRELID3A, PREPL, PRKAB2, PRKCD, PRKG1, PRKRA, PROKR2, PRPF38A, PRPS1, PRR5L, PRSS36, PRUNE1, PRUNE2, PRXL2A, PSAP, PSENEN, PSMB10, PSMC2, PSMC5, PSMD1, PTBP2, PTCHD1, PTGER1, PTGER2, PTGS1, PTGS2, PTK2B, PTPDC1, PTPN21, PTPN22, PTPN3, PTPN6, PURA, PURB, PVRIG, PWWP2B, PXDN, PXMP2, PXN, PXYLP1, PYCARD, RAB11FIP2, RAB11FIP5, RAB20, RAB21, RAB23, RAB3C, RAB42, RAB4A, RAB5A, RAB7B, RAB9B, RABGEF1, RABGGTA, RABL3, RAC2, RALGAPA2, RAP1GAP2, RAP2B, RARRES2, RASGRP3, RASSF4, RBBP7, RBFA, RBFOX2, RBKS, RBM20, RBM27, RBM47, RBMX2, RCC2, RCL1, RCN2, RCSD1, REEP4, RELB, RELT, RENBP, RFC1, RGCC, RGS1, RGS17, RGS19, RGS2, RHBDD1, RHBDF2, RHOG, RHOH, RIC8B, RIPK3, RNASE1, RNASE2, RNASE4, RNASE6, RNASEH1, RND1, RNF115, RNF122, RNF13, RNF135, RNF144B, RNF20, RNF213, RNF44, RNPEP, ROBO1, ROCK2, RPL28, RPL39L, RPN2, RPS2, RPS6KA1, RPS6KC1, RPUSD4, RRAS2, RREB1, RSL24D1, RTL6, RUBCNL, RUFY1, RUNX3, RWDD2A, S100A11, S100A8, S100A9, SAMD4A, SAMD9, SAMHD1, SAMSN1, SAP18, SAR1A, SASH3, SBSPON, SCAMP2, SCAMP3, SCARB1, SCCPDH, SCD, SCIN, SCRN1, SEC31A, SECTM1, SELENON, SELL, SELPLG, SEMA3A, SEMA4B, SEMA4D, SEMA5A, SENP2, SENP5, SENP6, SEPTIN2, SERF2, SERPINA1, SERTAD1, SESTD1, SETD3, SETD6, SETD7, SF3A3, SF3B3, SFMBT1, SGCB, SGK1, SH2B2, SH2B3, SH3BGR, SH3BGRL3, SH3TC1, SHC3, SHC4, SHROOM3, SHTN1, SIDT2, SIGLEC1, SIGLEC7, SIRPB1, SIRPB2, SKP1, SLA, SLAMF7, SLAMF8, SLC10A4, SLC15A3, SLC16A10, SLC16A3, SLC16A5, SLC16A6, SLC16A9, SLC18B1, SLC1A3, SLC20A2, SLC22A3, SLC22A7, SLC24A4, SLC25A12, SLC25A14, SLC25A19, SLC25A25, SLC25A3, SLC25A39, SLC27A1, SLC2A3, SLC2A5, SLC30A9, SLC31A1, SLC31A2, SLC35B1, SLC35B2, SLC35D1, SLC35F2, SLC38A1, SLC38A6, SLC39A11, SLC39A6, SLC41A2, SLC43A3, SLC46A3, SLC50A1, SLC5A6, SLC61A1, SLC66A2, SLC67A1, SLC67A2, SLC68A1, SLC6A6, SLC7A7, SLC8B1, SLC9A6, SLCO2B1, SLFNL1, SLITRK3, SLK, SLN, SMAP2, SMARCAL1, SMCO4, SMIM10, SMIM14, SMIM17, SMURF1, SNAP25, SNCA, SNN, SNTB1, SNX10, SNX11, SNX18, SNX25, SNX27, SOCS3, SOD1, SOWAHC, SP140, SPACA6, SPARC, SPHK1, SPINT1, SPNS1, SPNS2, SPOPL, SPTLC2, SRSF8, SS18, SSR1, SSR4, SSU72, ST14, ST6GAL1, ST8SIA4, STAMBP, STARD3NL, STARD8, STARD9, STAT4, STAT5A, STEAP3, STK10, STK26, STK38L, STK39, STOML2, STPG1, STRADA, STRADB, STYXL1, SUCLG2, SUCNR1, SULT1A1, SULT1A2, SUMO3, SUSD1, SYK, SYNC, SYNCRIP, SYNJ2BP, SYT11, TAF3, TAF5L, TAFA5, TAGLN2, TAMALIN, TAP1, TARBP2, TARS1, TARS3, TASP1, TBC1D2, TBC1D30, TBC1D8, TBX18, TBXAS1, TC2N, TCEAL1, TCEAL4, TCIRG1, TCN2, TCP1, TDP1, TDRD10, TERF1, TERF2IP, TES, TESC, TFDP2, TFEC, TFRC, TGFBI, THBD, THEMIS2, THRB, THYN1, TIGD7, TIMELESS, TIMP1, TIMP2, TIPE2, TIPRL, TLR1, TLR2, TLR7, TM2D1, TM2D2, TM9SF2, TM9SF4, TMBIM6, TMC6, TMC8, TMCC1, TMED9, TMEM117, TMEM140, TMEM158, TMEM164, TMEM176A, TMEM176B, TMEM178A, TMEM179B, TMEM200B, TMEM208, TMEM219, TMEM220, TMEM255B, TMEM268, TMEM35A, TMEM37, TMEM50A, TMEM50B, TMEM51, TMEM62, TMEM64, TMEM97, TMOD1, TMSB10, TMSB4X, TMX2, TNC, TNFAIP3, TNFRSF1B, TNFSF13, TNFSF13B, TNFSF9, TNIP1, TNS3, TOM1L1, TOMM20, TOR2A, TP53BP2, TPCN2, TPH1, TPI1, TPM2, TPP1, TPRG1, TPST2, TRAF3, TRAP1, TREM1, TRIM2, TRIM45, TRIM52, TRMT11, TRNT1, TRPV2, TSHZ2, TSLIG3A, TSPAN13, TSPAN14, TSPAN2, TSPAN33, TSPAN4, TSPAN5, TSPO, TTC21A, TTC39A, TTLL7, TTYH3, TUBG2, TUBGCP3, TUG1, TWNK, TXNDC12, TYK2, TYMP, TYMS, TYROBP, TYW1, U2SURP, UBALD2, UBE2L6, UBE2Q1, UBE2QL1, UBE3A, UBL4A, UBP1, UBTF, UCP2, UFSP2, UGCG, UGP2, UNC119B, UNKL, UPF3B, UPP1, UQCC6, UROD, USP12, USP16, USP35, USP7, USP9X, UTP6, UXS1, VAMP8, VAT1, VAV1, VAV2, VCL, VEGFA, VEZF1, VIRMA, VNN2, VOPP1, VSIG4, VTI1B, WAC, WASF3, WBP4, WDR35, WDR41, WDR59, WDR7, WDR73, WDR75, WDR81, WEE1, XK, XPA, YARS1, YIPF3, YPEL5, YWHAQ, ZBED5, ZBED8, ZBTB39, ZBTB4, ZBTB40, ZC3H12A, ZC3H12D, ZC3H7A, ZCRB1, ZDHHC16, ZDHHC7, ZFAND1, ZFP36, ZFYVE21, ZFYVE26, ZHX1-C8orf76, ZMYM3, ZMYND15, ZNF106, ZNF107, ZNF212, ZNF263, ZNF266, ZNF274, ZNF285, ZNF34, ZNF35, ZNF385A, ZNF529, ZNF575, ZNF581, ZNF598, ZNF618, ZNF706, ZNF710, ZNRF3, ZRANB1, ZRANB2, ZSCAN18, ZSWIM6
Column: 12276_2024_1281_MOESM4_ESM.xls-Sheet1-id

Paper: PMC11372095
